Paper: PMC7645039
Source: Rummagene, which extracts columns of genes from supplementary tables. Genes are given as human symbols even where the study used another organism, and not in the table's order.

Column: fonc-10-549850.nxml--Gene
Caption: have discovered many known and putative TSGs that are frequently inactivated by promoter hypermethylation (**Table 1**)  Aberrantly hypermethylated genes in ESCCRASSF1CDKN2ABRCA1CDH1RAR-βDAPKEPHA7MGMTMLH1MSH2APCRUNX3ZNF382FHITTFF1HIN-1ABCB4PCDH10DOK1TAC1DKK3SFRP1CHL1RHCGPAX5CHFRTFPI2BIN1ZNF132PTX3RAB25ECRG4SPINT2EYA4SEMA3B
Genes (34): TFPI2, TAC1, EPHA7, DAPK1, SCGB3A1, ZNF382, RASSF1, EYA4, PCDH10, RAB25, MLH1, PAX5, ZNF132, CHFR, MSH2, CHL1, RUNX3, RHCG, DKK3, ECRG4, SFRP1, PTX3, APC, FHIT, CDKN2A, CDH1, BRCA1, ABCB4, DOK1, SEMA3B, MGMT, BIN1, TFF1, SPINT2
